Paper: PMC11331663
Source: Rummagene, which extracts columns of genes from supplementary tables. Genes are given as human symbols even where the study used another organism, and not in the table's order.

Column: 13045_2024_1590_MOESM1_ESM.xlsx-Suppl_Dataset_3_WES_SNV-Gene
Genes (735): FCHSD1, PTMA, UBE4A, LPA, IDH2, PRSS16, REL, DSP, ANKUB1, OR10C1, USH2A, C7, DDX51, PTPN11, GRIK4, CDAN1, FARP1, SETD9, PKD1, SEMA5A, MSI1, OR6S1, NUMA1, CACHD1, MACROD1, PAX1, PHIP, GAL3ST1, POLR1F, PRODH2, SLC1A5, CENPE, NPRL2, PNMA6F, GRK5, SSH1, CBY2, DACT2, SULF1, PRMT6, SPATA2, EDEM1, PCDH10, VPS13D, SIRT5, SYT7, SALL2, TDP1, IRAG1, SLCO2B1, CYP4X1, PDE1C, HEATR4, PRX, CBX4, GNB5, ASPM, KIF13B, RFC4, PRR12, EDAR, SPHK2, PRMT9, COL13A1, PRPF4, MDC1, NR2F2, KANSL1, LRRTM4, FABP6, NF1, FBXO38, MRPS26, HLF, FLRT3, CD163L1, DOK6, BMAL2, HSPA12B, BCAP31, FAT1, MYO3B, ABCA4, LHFPL1, MUC16, GNB1, FREM1, PKNOX2, VPS53, CACNG3, EME1, SF3A2, OR4K1, EIF3H, YTHDC2, NAT9, PAH, DENND3, STAB1, MDFI, MELK, CASK, HCN1, ITGB3BP, PRICKLE1, PTPRS, BTBD17, DIRAS1, KIT, DCDC1, C2CD4A, OR6Q1, ALDH7A1, OTUD7B, TMEM8B, DOCK4, PAN3, TRMT5, FHL1, CYP4F22, FNDC1, SKA1, CDHR3, ADAMTS16, DAB2IP, JAK2, LOXL3, DCHS2, MAOB, PSD, GPR45, CNGA4, BRCC3, ZNF763, ZFP42, STAC3, ADAMTSL1, TDRD6, GLA, XPR1, FUCA1, OR10D3, ACOT13, SCN3B, ATP13A2, PEG3, CITED2, CDH16, SLC25A11, RALGAPA1, ADCY5, CYP4B1, AIF1L, ARHGEF15, CC2D1A, BCL11B, ANKRD35, CACNB2, ATF6, PLXNB3, CDC14B, ADAM11, LRGUK, RANBP17, KRT19, MAP3K3, OSBPL5, FANCM, KSR1, MGAT2, MORN3, ERCC4, PRDM15, GMPPB, CHL1, PRR5L, SERPINA9, PRAM1, WT1, ARMH4, STAG2, DNAJB2, TPM1, DMRT1, RCC2, CFAP99, ZNF217, MBNL1, TECTA, TROAP, IFT140, NOTCH3, SYT2, DHX35, SLC14A1, TENM3, OTOP3, DMBT1, SLC23A1, WNT10A, TIE1, ACKR5, ARHGEF10L, PPP2R5D, MYH11, OPCML, FBN1, ZNF706, LTF, OR6C4, PPIL6, FKTN, NUP214, SYNRG, ROBO2, EBF4, KCNH7, CNTN6, PTPRZ1, NBEAL1, CARD14, ZSWIM8, ITPR1, KDM6A, EIF4A3, GATAD2B, SCAND3, SDSL, AP5Z1, KLHL8, USP9X, LINGO2, PRRT2, PLA2G4C, PAPLN, CLEC19A, DNMBP, FANCC, POLR2L, GZMK, PAX3, CSMD2, MYO15A, ARID3B, AK9, GPSM2, HAUS6, NFATC1, RAPGEF4, CEP295, DDX60L, RALBP1, NLRC5, MAGEF1, LARP1, PRR14L, DUOX2, KMT2C, OR3A3, GGCX, PCDHA10, ANKRD12, TP53, SAMHD1, PLXNB2, ZBTB7A, KIAA0232, KRTAP29-1, EIF2B1, GRAMD1C, SDK2, LAMA5, CACNA1G, SNX27, TIAM1, FIRRM, PXDNL, ZNF48, KCNH2, SI, TRPV3, SLITRK6, HMX1, FLT3, TRMT10B, ANKRD44, UNCX, TET2, KCNH1, SF3B1, EGLN3, MORC3, ARHGAP35, DNMT3B, LRP1B, CABIN1, HNRNPLL, NRAS, TMEM200B, TG, TRIP4, SNX11, LZTS3, CNBD2, MAPKAPK2, NBEA, CNKSR3, NOL9, CSMD3, DNAH10, SLCO1B3, ZFP92, DBX2, OSBPL8, CACNB1, CNGB1, RUNX1, PHKA2, CCDC60, BIN1, PRKCE, FTMT, TMEM168, COL7A1, VSX1, ZNF366, METTL6, HS3ST5, NXF3, ARHGAP24, MAP3K12, GRIA2, ITGAL, ENAM, LAMC3, HEY2, MACROH2A1, MYD88, TMC5, EPHB4, CNOT2, GCM1, RNF26, ITGA10, ICE1, BCOR, SLC22A17, ATP2B1, SCN8A, ZFP64, PHF6, RBM15, ADGRB3, GDE1, SHANK3, C2CD3, VWDE, COASY, PDZRN3, HIP1R, ACCSL, CRYBG3, GRIN2B, ITSN1, PLIN1, BEGAIN, KLHL33, BSN, EZH2, NLE1, ARHGAP23, SRCAP, MYL2, ACSS3, SNX25, PKHD1, DYSF, KRIT1, ZNF540, NIN, MOB2, ZSCAN10, SHISA9, ZNF654, TEP1, KASH5, DSCAML1, ATP13A4, TUBA3C, HDAC7, DENND10, ZBTB7B, PIAS3, CAPN3, IGDCC3, RAI1, CES5A, SPTBN5, RGS2, CACNA1H, COL6A3, DSCAM, BRD3, ESF1, CRLF1, MED12, CUL4A, CACNA2D2, DNAH3, CES3, PRRC2A, TANC1, PRRT3, ADAMTS17, PDE3B, RASGEF1A, OR5AR1, DQX1, CARS1, EPM2AIP1, SLC9C1, KAT6B, CEP85L, NLRX1, ADGRL4, TAF1A, VPS36, SLCO4A1, DNAJB6, OR5H2, ACKR3, ZNF45, ZHX2, ACADL, GREB1, OSGIN1, NID1, KCNB1, FOXJ1, DYRK1B, OR14A16, TLE1, SFPQ, PAX5, SUGP2, MYLK, FIGNL2, SETD2, PHLDB1, TAOK3, ZNF280C, SIGLEC8, ACSF3, GATA2, ANKS4B, CCDC9, OR5D13, KIF16B, SEMA3C, SBF1, NME4, RAD21, ZNF224, AMHR2, FCMR, DNMT3A, SMARCA2, TSKS, CACNA1F, DLL1, XKR4, OR8K5, NIBAN2, LPIN1, GLDC, NASP, DNAAF9, PSD4, USF2, TJP1, HSPA9, TNXB, CRAMP1, USP21, REV3L, MFSD6L, SCAPER, DHX34, POLR3A, GTF3A, PFDN2, CDH9, PSD3, USP26, DOP1A, MDN1, SLC6A1, CHD4, PIEZO2, PTGFR, DGKB, UBL4A, NFASC, MAP3K21, GDI1, ZNF469, GDA, NOTCH4, LIPK, CRYBG1, TOB1, CEP250, LRRC70, GABRB3, TLL1, RADIL, EML4, SYNGR4, PRPSAP1, ABCA7, IER5, CASR, NAALAD2, ZC3HC1, CCDC172, USF3, DNAH1, WNT5B, NPM1, ERICH4, CSE1L, SLC60A1, KMT2B, RAB4A, ASIC1, SNX29, TUSC1, COG1, KLHL9, ATP6AP2, ANKRD11, OR9A2, ZNF846, USP37, LRP2, DACH2, REV1, FCRL5, LLPH, DUSP9, TARM1, CENPF, URB1, CA2, ZNF335, SNAP91, WNK1, DCBLD1, COL18A1, IDH1, DYNC1I2, SMIM13, RICTOR, ADCYAP1R1, TACC2, CTPS1, DLX2, PASK, ZFP36L2, CTRC, TMEM223, BRINP3, ADRA1A, P4HB, KCNA4, MYBPC3, ABCC8, STRA6, DNAH11, PARD3B, ELAPOR1, SERPINA1, KHSRP, RBM28, MGAT4C, MTMR3, KIF19, FBXO25, ESPL1, ACAP1, SARNP, MYH14, KCNIP4, C5AR2, CEP170B, EPHX1, C19orf67, SVEP1, SGTA, UNC5A, CSF2RB, PLCH2, ATRNL1, ASXL3, ABTB2, DLST, OSBPL7, MEIS2, ATG9A, ACVR1B, SETBP1, SECISBP2L, ITLN1, RASAL1, TMEM131, MLLT6, DDX17, CYP24A1, DGKK, REM2, LIN7A, ZDHHC13, ENKD1, KRAS, PCDHA11, SRSF2, SLC6A7, EIF2AK4, RSPH14, ABCA8, KAT8, MAVS, LRIT2, IGSF9B, SRRM3, BRD2, CORIN, ARID1B, RPL22, CRIM1, ARHGEF28, NUP153, GRN, PAWR, OR9K2, BCORL1, DNAJA1, P3H2, TADA1, ASXL1, WNK2, KMT2E, RYR1, CEBPA, AGBL1, U2AF1, DALRD3, MAML2, ITPR2, NRG3, IGSF8, RNF31, SETD1B, PDE3A, WDR81, MAN1C1, RO60, PTPRU, ZFHX4, MUC17, ZNF316, CIMAP1A, MRAP2, NCKAP1, AAK1, ZRSR2, PIK3C2A, NFE2, PAMR1, DNAH9, PTPRT, SLC32A1, GAB1, MAPKBP1, NOX1, PHF13, FSCN3, CYP2C9, SMTNL2, MN1, SPTBN2, OXGR1, GAB4, EGFL6, FRK, FAM47A, MRPS5, TM6SF1, SLC35B2, PTPRF, ZBTB40, OCA2, PLEKHG2, OR4F15, NRXN3, RPRD2, PCDH15, HOXA3, TRIM58, BRWD3, RP1L1, PPFIA2, IGF1, SDK1, CACTIN, GML, SCRIB, HSPBAP1, GTF3C1, CASKIN2, WIZ, ORC1, ABHD17B, PNMA6E, C10orf71, IL1RAPL2, MUC5B, BCL2L1, TARS2, ADGRV1, HOXC5, ARG1, RASA2, SOHLH1, KMT2D

Column: 13045_2024_1590_MOESM1_ESM.xlsx-Suppl_Dataset_4_TS_SNV-Unnamed_9
Genes (64): NPM1, RAD21, IDH1, MYD88, CBL, CSF3R, PPM1D, NF1, XPO1, TACC2, CEBPA, MEIS2, FAT1, ATM, BCOR, PHF6, STAG2, NOTCH1, SAMD9, SETBP1, SAMD9L, FLT3, KIT, BRAF, CXCR4, ZRSR2, GATA2, WT1, TET2, NRAS, BCORL1, MPL, BCL11B, ZNF217, SF1, BRINP3, U2AF1, LUC7L2, PTPN11, ROBO2, BRCC3, TP53, MN1, IDH2, CUX1, KRAS, GNAS, EZH2, SMARCA2, SRSF2, KMT2C, ZFP36L2, STAT3, JAK2, GNB1, ASXL1, SF3B1, ZBTB7A, DNMT3A, CHEK2, MT1G, ETV6, RUNX1, DHX15

Column: 13045_2024_1590_MOESM2_ESM.docx-2-Gene
Genes (33): FLT3, IDH1, DHX15, CXCR4, JAK2, KMT2C, BCORL1, IDH2, KIT, KRAS, BRINP3, CUX1, EZH2, CHEK2, GATA1, BRCC3, CEBPA, MEIS2, BCOR, GATA2, FAT1, CSF3R, GNAS, ASXL1, CBL, DNMT3A, GNB1, ATM, BCL11B, LUC7L2, CALR, ETV6, BRAF

Column: 13045_2024_1590_MOESM2_ESM.docx-2-Gene_1
Genes (33): SMARCA2, WT1, RUNX1, SAMD9, ZBTB7A, PPM1D, ZFP36L2, STAT3, STAG2, RAD21, MPL, ZNF217, PTPN11, TET2, SETBP1, SF1, TP53, XPO1, U2AF1, MT1G, NPM1, SF3B1, ROBO2, NOTCH1, NRAS, TACC2, MN1, SAMD9L, SRSF2, MYD88, ZRSR2, PHF6, NF1
